Paper: PMC12848789
Gene lists read by software from the paper's tables and supplementary files (Rummagene). Names were converted to human gene symbols, whatever the organism studied; row order is not kept.

Column: ACEL-25-e70388.nxml-TABLE_1-Target
Genes (6): NDUFV1, SDHA, GAPDH, ATP5F1B, ATP5F1A, NDUFA9
